Paper: PMC6767407
Gene lists read by software from the paper's tables and supplementary files (Rummagene). Names were converted to human gene symbols, whatever the organism studied; row order is not kept.

Column: AJMG-180-390.nxml--STRING_ID
Caption: two networks were built using the same parameters. The SRY‐network comprised 101 genes with 6**4**  Transcription factor in SOX3 and SRY networks (STRING)ARNKX2‐5EP300ESR1NR5A1GATA4SMAD3MEIS1MYCPAX6POU1F1SP1SRYTCF4TP53LHX3FOXD3LEF1
Genes (17): AR EP300 ESR1 FOXD3 GATA4 LEF1 LHX3 MEIS1 MYC NR5A1 PAX6 POU1F1 SMAD3 SP1 SRY TCF4 TP53

Column: AJMG-180-390-s016.xlsx-Plan1-Unnamed_1
Caption: genes that are directly targeted by AR and/or ER (i.e., 9.8%; Supporting Information Table **S15**)  Table S15 Genes directly target of AR and/or ER according to Webgestalt output  Click here for additional data file
Genes (167): ABL1 ACTR3 ADAMTS15 ASTN1 ASXL1 ATOH1 ATXN1 BARHL1 BARHL2 BDNF BMP7 BRINP1 BRMS1 BTBD3 BTG2 C1orf21 C2CD2L CA11 CBLN4 CDC14A CHD6 CIAO2A CLDN10 CLDN12 CLEC11A CNTN4 DACH1 DDX17 DLL4 DUSP4 ELAVL4 ESRRA FAM20C FBXL14 FCHSD2 FGF9 FOXF2 FRMD5 GAD2 GAP43 GK GPC4 GRID2 GSX1 HOXA2 HOXB3 HOXC4 HOXD3 HSPG2 ID2 IDH3A IGSF21 INVS IP6K3 ISL1 ITGB8 KCNH2 KCNJ2 KCNN2 KCNN3 KIF5A KLF15 LDB2 LEFTY1 LEFTY2 LHX5 LRPPRC LRRC8A MAGED1 MAML3 MAP2K7 MEF2C MTDH MXI1 NFIL3 NKX2-2 NKX6-1 NOL4L NR2F2 NR4A2 NUFIP2 OAZ2 ONECUT2 OS9 OTX2 PA2G4 PAX3 PAX6 PCBP4 PCDH8 PFKFB4 PHOX2B PI4K2A PITX2 PLEC PLEKHA6 PLXNB1 PNKD POU3F3 POU5F1 PPARA PXN RBBP6 RBMS1 RCOR1 RFX1 RGS7 RPRM RREB1 RTN4 RUNX1T1 SATB1 SERBP1 SESN3 SEZ6 SGK1 SH3BP1 SHH SHISA6 SIRPA SKAP1 SLC38A2 SLC7A3 SLC7A8 SLCO3A1 SMARCA1 SNX1 SOX12 SOX2 SPAG9 SPRED1 SPTBN1 ST3GAL1 STMN1 STOML2 STX12 SYNCRIP SYNRG TAFA1 TBX6 TCF7 TFAP2C TLE3 TMEM161B TNNI1 TOMM40 TP53BP1 TPPP3 UTP18 VAX1 VCPIP1 VGF VPS45 WNT3 WNT5A WNT7A WWC1 ZBTB20 ZFP36L1 ZFP36L2 ZFPM1 ZHX2 ZIC1 ZIC4 ZMYND8 ZNF423 ZNF503

Column: AJMG-180-390-s021.xlsx-Plan1-Unnamed_1
Caption: The 13 modules were evaluated in the ASD samples (Figure 6, Supporting Information Table **S20**)  Table S20 Table of SOX3/SRY genes according to modules  Click here for additional data file
Genes (1033): ABCA3 ABI2 ABL1 ACAA1 ACAA2 ACOT1 ACTB ACTN1 ACTN4 ACTR3 ADA ADAM23 ADCY7 ADD1 ADGRB2 ADGRG1 ADGRL3 ADHFE1 ADISSP AFF2 AFF4 AGBL5 AGO2 AHDC1 AIRIM AK3 AKAP1 AKTIP ALK ALS2 AMFR ANAPC15 ANKFY1 ANKRD28 ANKRD6 ANTKMT ANXA2 AP1S1 AP3B2 APBB1IP API5 APOL3 AQP11 ARAP3 ARF1 ARHGEF10L ARID1A ARID5B ARIH1 ARK2N ARMC1 ARNT2 ASB6 ASIC2 ASTN1 ASTN2 ASXL1 ATAT1 ATG2A ATMIN ATN1 ATOSA ATP1B1 ATP5IF1 ATP6V0D1 ATP9A ATXN1 AZI2 B3GALT6 B3GAT3 B4GAT1 BAIAP2 BAMBI BASP1 BATF3 BAX BAZ2B BBS1 BCAT1 BCL11A BCL11B BCL9 BDNF BHLHE41 BICRA BMP7 BOD1 BOLA3 BRD2 BRINP1 BRINP2 BRMS1 BRSK2 BSDC1 BTBD3 BTF3L4 BTG1 BTG2 BTG3 BUD13 C11orf24 C12orf57 C1orf21 C1orf35 C2CD2L C3orf70 C9orf40 CA11 CACNA1C CACNA1E CACNA1G CACYBP CADM2 CADPS CADPS2 CALM1 CALN1 CAMK1G CAMK2A CAMK2D CAMK2G CAND1 CAPN1 CAPN5 CBLN2 CBLN4 CBX3 CBX5 CCDC106 CCDC59 CCDC69 CCDC90B CCN2 CCND1 CCND2 CCNG2 CCNI CCT3 CD2BP2 CD320 CD47 CD55 CD83 CDC26 CDC42BPB CDC42EP4 CDC7 CDH11 CDH22 CDK18 CDK5R1 CDK5RAP3 CDKN1B CDV3 CEBPA CELF3 CELSR2 CELSR3 CERCAM CERK CFAP20 CFAP418 CFL1 CGRRF1 CHAF1B CHCHD5 CHD6 CHD7 CHD9 CHIC2 CHRD CHST10 CIAO2A CIRBP CITED2 CLASP1 CLDN10 CLDN12 CLEC11A CLIP1 CLSTN1 CLSTN2 CMTM3 CMTM4 CNOT11 CNPY2 CNTFR CNTN4 COA6 COL4A2 COL6A1 COMMD9 COPS7B COPZ1 COX20 COX7A2 COX7C CPNE8 CRADD CREG2 CRIP2 CRYZL1 CS CSNK2A2 CSRNP1 CSRNP2 CTDSP1 CTDSP2 CTSL CTTN CTXN1 CUX2 CWC25 CXXC4 CYB5R3 CYFIP2 CYP1B1 CYP26B1 CYP2J2 CYTH1 DACH1 DAP DAPK3 DARS1 DBN1 DCAKD DDX17 DDX39B DDX3X DDX59 DECR2 DENND6B DHCR24 DHRS7 DHX30 DICER1 DIPK1C DIRAS1 DMTF1 DNAI7 DNAJB12 DNAJB6 DNAJB9 DNER DNM1 DNM3 DPAGT1 DPP3 DPP6 DPP9 DPYSL3 DSCAM DTNBP1 DUSP28 DUSP6 DYSF ECHDC2 EDNRB EEF1A1 EEF2 EFNB3 EFS EGFL7 EGR2 EIF1 EIF2B5 EIF4G2 EIF4H EIPR1 ELAVL4 ELL ELMO2 ELOC ELOVL1 EMP1 EMX2 ENOPH1 ENTPD6 EOMES EPB41 EPB41L1 EPHA4 EPHB1 EPHB2 EPN2 ERGIC2 ERLIN2 ESRRA ETNK2 ETS2 EVL EXOSC6 EXOSC9 FAF1 FAM110B FAM131A FAM20B FAM20C FAR2 FASTKD2 FAT1 FAXC FBL FBXL14 FBXW11 FBXW4 FCHSD2 FEN1 FEZ1 FGF9 FJX1 FLAD1 FNDC3A FOXG1 FOXO3 FRG1 FRZB FSCN1 FTL FYCO1 FZR1 GABBR1 GABRD GAD2 GADD45B GAL3ST4 GALNT18 GAP43 GAPDH GAREM1 GATB GCN1 GDI2 GFOD2 GFRA2 GGCT GGPS1 GIT1 GLT1D1 GNAI2 GNS GOLGA4 GOLM1 GOLT1B GPC4 GPC6 GPHN GPR37L1 GPR83 GPRC5C GPT2 GPX4 GREM2 GRHPR GRIN2B GRK5 GSAP GSK3A GSN GSTM2 GSTO1 H1-2 H2AC20 H2BC12 H2BC21 H2BC5 H4C3 HACL1 HBP1 HDAC5 HES6 HIC2 HIGD2A HINT1 HIVEP2 HLA-A HLA-E HMGA1 HNRNPK HNRNPL HNRNPU HOOK2 HRK HS2ST1 HSP90B1 HSPA4 HSPA8 HSPA9 HSPB8 HSPE1 HSPH1 ICAM1 ICAM5 ID2 IDH2 IDH3A IER5 IFITM1 IFITM3 IFNGR2 IFT172 IGF2BP2 IGFBP2 IGSF21 IL10RB IL11RA IL34 ILF3 INF2 ING1 ING4 INO80C INPP5A INSIG2 INTS2 IPO5 IREB2 IRX1 IST1 ITGB1 ITM2A ITPK1 IVNS1ABP JKAMP JOSD2 JPH3 JPH4 JTB JUN JUNB JUND KAT7 KAZN KCND2 KCNH2 KCNJ16 KCNJ2 KCNJ6 KCNMA1 KCNMB4 KCNN2 KCNN3 KCNQ3 KCTD2 KCTD3 KCTD6 KDM2B KDM5B KHDRBS1 KIAA0753 KIAA0930 KIF2A KIF5A KLF13 KLF15 KLHL18 KLHL26 KMT2B KNDC1 KPNA4 KRT17 LARP7 LDB2 LEF1 LEMD2 LGMN LHFPL6 LIMCH1 LIMK1 LITAF LMNA LPAR1 LPIN1 LRFN5 LRP4 LRPPRC LRRC1 LRRC3B LRRC8A LRRFIP1 LTA4H LY6E LYPLAL1 LYRM2 LYSMD4 LZTS2 MACROH2A2 MAF MAGED1 MAP3K2 MAP7D1 MAPK12 MAPK4 MAPK8IP1 MAPK8IP3 MAPT MARCKS MAST2 MATN2 MAX MB21D2 MBD6 MCL1 MDK MED16 MED22 MED30 MEF2C MEGF10 MEIS2 MEPCE METTL13 METTL15 METTL21A MFSD6 MID1IP1 MIDN MINAR1 MMADHC MOAP1 MPZL1 MRPL1 MRPL17 MRPL33 MRPL36 MRPL37 MRPL51 MRPS33 MRPS9 MRTFB MRTO4 MTA2 MTAP MTDH MTFP1 MTRFR MUS81 MXI1 MYBPHL MYCN MYL12B MYO18A MYOM1 N4BP2L2 NAA38 NCALD NCAN NCOR2 NDEL1 NDUFS4 NDUFS5 NDUFS7 NECAB2 NECTIN3 NEDD9 NEFM NEK6 NELL2 NES NEURL1 NFAM1 NFIB NFIL3 NFIX NIBAN2 NIPA1 NKX2-2 NLGN1 NME4 NPAS3 NPR2 NR1D2 NR2E1 NR2F2 NR4A2 NRCAM NRDC NRG3 NRIP3 NRN1 NRSN1 NSFL1C NT5E NTRK2 NUAK1 NUCKS1 NUFIP2 NUP85 NVL ODF2 OLFM2 OLIG2 OS9 OSBPL3 PA2G4 PAICS PAN2 PAQR8 PARVB PAX6 PAX7 PCBD1 PCBP4 PCCB PCDH7 PCDH8 PDCD4 PDCL3 PDE1B PDE9A PDGFRA PDIK1L PDK4 PDPN PEA15 PFKFB4 PFKP PFN2 PGBD5 PHC1 PHF13 PHF23 PHGDH PHKB PI4K2A PID1 PIGN PIGZ PIK3R2 PIK3R4 PITPNB PITX2 PJA1 PKM PKN2 PKNOX2 PLCB1 PLEC PLEKHA6 PLEKHB2 PLEKHM1 PLGRKT PLPPR5 PLSCR3 PLXNB1 PNKD PNOC PNPLA6 PNRC2 POFUT2 POLDIP3 POLR2M POLR3K POP7 POR POU6F1 PPIL3 PPP1R10 PPP1R14B PPP1R16B PPP1R9A PPP6R1 PRCC PRCP PRDX5 PRICKLE1 PRKAG2 PRKCB PRKCD PRKCH PRMT5 PROM1 PROX1 PRR5 PRR7 PRRC2A PRRX1 PSD2 PSMB10 PSMB3 PSMD3 PSMD5 PTGES3 PTMA PTMS PTPN1 PTPRG PUF60 PUM1 PXDN PXYLP1 PYM1 RAB1A RAB31 RAB33B RAB34 RAB3IL1 RABL2A RAI1 RAI14 RALA RALBP1 RANBP1 RANBP3 RASD1 RASGRP1 RASGRP2 RASSF7 RBBP5 RBM15 RBM34 RBM38 RBM39 RBM4 RBM4B RCAN2 RCC2 REPIN1 RETREG1 RFX1 RGMB RGS6 RGS7 RHBDL3 RHOA RING1 RIPK2 RMI1 RMP64 RNF5 ROBO1 RPL13A RPL14 RPL30 RPL37A RPRM RPS19 RPS27A RPS6KA2 RPS6KB2 RPUSD4 RRAS2 RRM1 RRS1 RSPO3 RTL5 RTN4 RUNX1T1 RUSC1 RYBP RYR2 S100A6 SACM1L SALL3 SAP30 SAPCD2 SATB1 SATB2 SCARB1 SCRIB SDE2 SDHAF1 SDHC SDK2 SEC11A SEC16A SEC22C SEC61G SELENOI SEMA5B SERPINI1 SETD3 SEZ6 SF3B2 SFPQ SFRP1 SGCE SGK1 SH3PXD2B SIAH1 SIRPA SIRT5 SKIC8 SLC15A3 SLC16A14 SLC16A3 SLC25A26 SLC25A4 SLC26A11 SLC2A1 SLC30A5 SLC32A1 SLC35D4 SLC37A3 SLC38A11 SLC38A2 SLC39A10 SLC39A11 SLC39A3 SLC3A2 SLC48A1 SLC49A4 SLC4A4 SLC6A1 SLC7A10 SLC7A2 SLC7A5 SLC7A8 SLC9A8 SLCO2A1 SLCO3A1 SMAD3 SMAD4 SMARCA1 SMARCA2 SMARCAD1 SMARCAL1 SMG7 SMNDC1 SMUG1 SNCAIP SND1 SNRNP35 SNRNP70 SNX1 SNX6 SOBP SORCS1 SOX11 SOX13 SOX2 SOX4 SOX8 SPAG9 SPATS2 SPATS2L SPRED1 SPRY4 SPTBN1 SQLE SRF SRGAP2 SRM SRRM4 SRSF1 SRSF6 SRSF7 SSBP3 SSBP4 SSTR1 SSX2IP ST3GAL1 ST3GAL2 ST8SIA4 STAT6 STMN1 STMN2 STOML1 STOML2 STX12 STXBP6 SUCLG1 SULT4A1 SUMF2 SUMO2 SUPT4H1 SYF2 SYNCRIP SYT13 SYT3 SYT7 TACC2 TAF6L TAFA1 TAGLN2 TARBP2 TARS2 TBC1D16 TBL1XR1 TCERG1L TCF25 TCF4 TENT4A TERF1 TERF2IP TESC TGFB3 THBS3 THRA TIMM13 TIMM44 TIMM8B TIMP3 TJP1 TM7SF2 TMED1 TMEFF2 TMEM121B TMEM125 TMEM126B TMEM128 TMEM135 TMEM161B TMEM179B TMEM218 TNC TNFRSF14 TNRC6B TOMM20 TOMM40 TOMM7 TP53BP1 TPM1 TPPP3 TPRA1 TRA2A TRAFD1 TRAPPC2 TRAPPC6A TRAPPC9 TRIL TRMT1L TRMT5 TRMU TRPC4AP TSPAN3 TSPAN33 TSPYL4 TSSC4 TTI2 TTPAL TUBB TUBB2A TUBB2B TWSG1 TXNDC12 TXNL1 TYW1 UBC UBE2I UBE2N UBL3 UBR7 UCHL5 UNC13A UNC50 UNC5A UNKL UPF1 USO1 USP21 USP5 USP7 UTP18 VAMP4 VANGL2 VCPIP1 VGF VIPAS39 VPS45 VTA1 VWF WAC WBP1 WDR1 WDR11 WDR4 WDR45B WIF1 WLS WNT5B WNT7A WWC1 XKR4 XPO1 XPR1 XTBD1 YARS2 YBX3 YIF1A YIF1B YIPF2 YJU2B YPEL4 YWHAG YWHAZ ZBTB14 ZBTB16 ZBTB20 ZBTB40 ZBTB48 ZDHHC14 ZDHHC17 ZEB2 ZFAND2B ZFAND3 ZFP14 ZFP36L1 ZFPM1 ZHX2 ZMAT3 ZMIZ2 ZMYND8 ZNF136 ZNF25 ZNF260 ZNF3 ZNF30 ZNF320 ZNF329 ZNF423 ZNF439 ZNF451 ZNF462 ZNF471 ZNF503 ZNF521 ZNF540 ZNF565 ZNF598 ZNF627 ZNF629 ZNF641 ZNF668 ZNF69 ZNF700 ZNF791 ZNF83 ZNFX1 ZRANB2 ZSCAN2 ZSCAN25 ZYG11B

Column: AJMG-180-390-s018.xlsx-Plan1-Unnamed_1
Caption: sites more methylated in males and 26 in females (Figure 4b, Supporting Information Table **S17**)  Table S17 40 autosomal genes differentially methylated among brain development male vs female samples  Click here for additional data file
Genes (39): C3orf70 CHD6 CLSTN2 COX7A2 COX7C CYP1B1 DIRAS1 DNAJC3 EGR2 ELANE ERLIN2 FASTKD2 GLP1R GPR158 H1-2 HOXC4 JAK3 KCNQ3 MEIS2 NACC2 NELL2 PRTN3 RARG RBM39 RGS6 RHOA RIMS1 SGK1 SLC30A5 SLC3A2 SPTBN1 SUCLG1 TOMM40 USO1 YARS2 ZNF281 ZNF503 ZNF69 ZNF837

Column: AJMG-180-390-s018.xlsx-Plan1-Unnamed_7
Genes (34): C3orf70 CHD6 CLSTN2 COX7A2 COX7C CYP1B1 DIRAS1 DNAJC3 EGR2 ELANE GLP1R H1-2 HOXC4 JAK3 KCNQ3 MEIS2 NACC2 NELL2 PRTN3 RARG RBM39 RGS6 RIMS1 SGK1 SLC30A5 SPTBN1 SUCLG1 TCTA TOMM40 USO1 YARS2 ZNF281 ZNF69 ZNF837

Column: AJMG-180-390-s010.xlsx-Plan1-Unnamed_1
Caption: SOX3 target genes, respectively, were expressed during brain development (Figure 2b, Supporting Information Table **S9**)  Table S9 Table of target genes SOX3/SRY and Brain expression up 7 yrs  Click here for additional data file
Genes (1711): ABCA3 ABHD14B ABI2 ABL1 ACAA1 ACAA2 ACOT1 ACOT2 ACP7 ACSF3 ACSS3 ACTB ACTN1 ACTN4 ACTR3 ACY3 ADA ADAM23 ADAMTS12 ADAMTS15 ADAMTS16 ADAMTS17 ADAMTS5 ADAMTS7 ADCY5 ADCY7 ADCYAP1R1 ADD1 ADGRA2 ADGRB2 ADGRG1 ADGRL3 ADHFE1 ADI1 ADISSP ADRA1A ADRA2A ADRA2C AFF2 AFF4 AGBL5 AGFG2 AGO2 AGRN AGTR1 AHDC1 AIPL1 AIRIM AJUBA AK3 AKAP1 AKT1S1 AKTIP ALG10 ALG13 ALK ALOX15 ALOXE3 ALS2 AMBRA1 AMFR AMOTL2 ANAPC15 ANKFY1 ANKRD28 ANKRD6 ANO5 ANTKMT ANTXR2 ANXA2 AOX1 AP1S1 AP3B2 APBB1IP API5 APOL3 AQP11 ARAP3 ARF1 ARHGAP11A ARHGAP25 ARHGEF10L ARID1A ARID3B ARID5B ARIH1 ARK2N ARMC1 ARNT2 ARTN ASB6 ASIC2 ASTN1 ASTN2 ASXL1 ATAD2 ATAT1 ATF6B ATG2A ATG4C ATL3 ATMIN ATN1 ATOH1 ATOSA ATP10D ATP1B1 ATP23 ATP2A3 ATP4A ATP5IF1 ATP6V0D1 ATP8A1 ATP9A ATXN1 AZI2 B3GALT4 B3GALT6 B3GAT3 B3GNT7 B4GAT1 BACH1 BACH2 BAIAP2 BAMBI BARHL1 BARHL2 BARX2 BASP1 BATF3 BAX BAZ2B BBC3 BBS1 BCAS3 BCAT1 BCL11A BCL11B BCL2L12 BCL7A BCL9 BDNF BHLHE41 BICC1 BICRA BMP2 BMP7 BMPER BOD1 BOLA3 BRD2 BRINP1 BRINP2 BRMS1 BRSK2 BSDC1 BTBD3 BTF3L4 BTG1 BTG2 BTG3 BTN2A2 BUD13 C11orf24 C11orf58 C12orf57 C14orf180 C16orf95 C1orf21 C1orf35 C2CD2L C3orf70 C6orf118 C9orf40 C9orf43 CA11 CA14 CACNA1B CACNA1C CACNA1E CACNA1G CACNG1 CACYBP CADM2 CADPS CADPS2 CALM1 CALN1 CAMK1G CAMK2A CAMK2D CAMK2G CAMLG CAND1 CAPN1 CAPN5 CARD10 CBLN2 CBLN4 CBX3 CBX5 CBX8 CCDC106 CCDC121 CCDC59 CCDC69 CCDC82 CCDC90B CCN2 CCND1 CCND2 CCNG2 CCNI CCNYL1 CCT3 CD248 CD27 CD2BP2 CD320 CD47 CD55 CD83 CDC14A CDC20 CDC26 CDC42BPB CDC42EP4 CDC7 CDC73 CDCA4 CDCA7L CDH11 CDH22 CDH23 CDK12 CDK18 CDK2AP1 CDK5R1 CDK5RAP3 CDKN1B CDV3 CEACAM21 CEBPA CELF3 CELSR2 CELSR3 CEP120 CEP55 CERCAM CERK CFAP20 CFAP418 CFD CFL1 CGRRF1 CHAF1B CHCHD5 CHD6 CHD7 CHD9 CHIC2 CHID1 CHRD CHRM2 CHRM4 CHRNA3 CHST10 CIAO2A CIBAR2 CIRBP CITED2 CLASP1 CLDN10 CLDN11 CLDN12 CLEC11A CLIP1 CLMN CLN3 CLSTN1 CLSTN2 CLVS1 CMKLR1 CMPK2 CMTM3 CMTM4 CNGA3 CNIH2 CNOT11 CNPY2 CNTFR CNTN4 COA6 COL12A1 COL1A2 COL23A1 COL2A1 COL4A2 COL4A4 COL5A1 COL6A1 COL8A1 COMMD9 COPS7B COPZ1 COX20 COX7A2 COX7C CPNE7 CPNE8 CPSF4L CPZ CRADD CREB3L4 CREG2 CRIP2 CRTAM CRTC3 CRYZL1 CS CSNK2A2 CSRNP1 CSRNP2 CTBP2 CTDP1 CTDSP1 CTDSP2 CTR9 CTRL CTSK CTSL CTTN CTXN1 CUX2 CWC25 CXXC4 CYB5R3 CYFIP2 CYP11A1 CYP1B1 CYP26B1 CYP2J2 CYTH1 DACH1 DAP DAPK3 DARS1 DARS2 DBN1 DBX1 DCAKD DDX17 DDX39B DDX3X DDX59 DDX6 DECR2 DENND6B DGKZ DHCR24 DHRS7 DHX30 DHX9 DICER1 DIO3 DIPK1C DIRAS1 DISC1 DLGAP1 DLGAP3 DLL4 DMBX1 DMRT3 DMRTA2 DMTF1 DNAAF6 DNAI7 DNAJB12 DNAJB6 DNAJB9 DNAJC1 DNAJC22 DNAJC3 DNAJC6 DNER DNM1 DNM3 DOT1L DPAGT1 DPP3 DPP6 DPP9 DPYD DPYS DPYSL3 DRD1 DRD3 DSCAM DTNBP1 DTX4 DUSP10 DUSP28 DUSP4 DUSP6 DUSP9 DYSF EBF2 ECHDC2 EDNRB EEF1A1 EEF2 EFNA5 EFNB3 EFS EGFL7 EGFR EGR2 EIF1 EIF1AD EIF2B5 EIF4G2 EIF4H EIPR1 ELANE ELAVL4 ELL ELMO2 ELOC ELOVL1 EMP1 EMX2 EN2 ENOPH1 ENTPD6 ENTREP2 EOMES EPB41 EPB41L1 EPHA4 EPHB1 EPHB2 EPHB4 EPN2 ERCC8 ERGIC2 ERLIN2 ESRRA ETNK2 ETS2 ETV1 ETV4 EVL EXOSC6 EXOSC9 EYA4 EZH2 F2RL2 FADS2 FAF1 FAM110B FAM120C FAM131A FAM20B FAM20C FANCB FANCM FAR2 FASTKD2 FAT1 FAXC FBL FBLIM1 FBP1 FBXL14 FBXL18 FBXO16 FBXW11 FBXW4 FCHSD2 FDXR FEN1 FEZ1 FGF18 FGF19 FGF20 FGF9 FGFBP3 FHDC1 FJX1 FLAD1 FLVCR2 FMN1 FN1 FNDC3A FOXB1 FOXD2 FOXF2 FOXG1 FOXL1 FOXN4 FOXO3 FRAT1 FRG1 FRMD5 FRZB FSCN1 FSD1L FTL FUBP1 FXYD4 FYCO1 FZD5 FZD8 FZR1 GABBR1 GABRD GAD2 GADD45B GAL3ST4 GALNT18 GALNT7 GAP43 GAPDH GAREM1 GATA3 GATA6 GATB GBP6 GBX1 GBX2 GCN1 GCNT2 GDF15 GDF5 GDI2 GDNF GFOD2 GFRA2 GGCT GGPS1 GGT5 GHRL GIT1 GJB5 GK GLB1L2 GLP1R GLT1D1 GNA14 GNAI2 GNS GOLGA4 GOLM1 GOLT1B GORAB GPC4 GPC6 GPHN GPR156 GPR158 GPR37L1 GPR83 GPRC5C GPT2 GPX4 GREM2 GRHPR GRID1 GRID2 GRIN2B GRK2 GRK5 GSAP GSK3A GSN GSTM2 GSTO1 GSX1 GSX2 GXYLT1 H1-2 H1-3 H1-4 H2AC20 H2AC21 H2AC4 H2AC7 H2AC8 H2BC12 H2BC13 H2BC14 H2BC17 H2BC21 H2BC3 H2BC5 H2BC9 H3C1 H3C10 H3C11 H3C12 H3C2 H3C3 H3C4 H3C7 H4C11 H4C13 H4C16 H4C2 H4C3 H4C4 H4C5 H4C8 H4C9 HACL1 HBP1 HDAC5 HDIP1 HDLBP HES1 HES6 HEXIM1 HHAT HIC2 HIGD2A HINT1 HIVEP2 HJURP HLA-A HLA-B HLA-C HLA-E HLX HMGA1 HMGA2 HNRNPK HNRNPL HNRNPU HOOK2 HOXA2 HOXA4 HOXB3 HOXC4 HOXD3 HPGDS HRH1 HRK HS2ST1 HS3ST3B1 HSP90B1 HSPA4 HSPA8 HSPA9 HSPB8 HSPBAP1 HSPE1 HSPG2 HSPH1 HTR3A HUNK HUS1 HVCN1 ICAM1 ICAM5 ID2 IDH2 IDH3A IER5 IFITM1 IFITM3 IFNGR2 IFRD2 IFT172 IGF2BP1 IGF2BP2 IGF2BP3 IGFBP2 IGSF21 IKBKB IL10RB IL11RA IL20RB IL34 IL4I1 IL7 ILF3 INAVA INF2 ING1 ING4 INMT INO80C INPP5A INSIG2 INTS2 INVS IP6K3 IPO5 IREB2 IRF1 IRS1 IRX1 IRX3 IRX5 ISL1 IST1 ITGB1 ITGB8 ITM2A ITPK1 ITPR2 IVNS1ABP JAK3 JKAMP JOSD2 JPH3 JPH4 JTB JUN JUNB JUND KAT7 KAZN KCNA3 KCND2 KCND3 KCNH2 KCNJ16 KCNJ2 KCNJ6 KCNMA1 KCNMB4 KCNN2 KCNN3 KCNQ1 KCNQ3 KCNQ4 KCP KCTD12 KCTD2 KCTD3 KCTD6 KDM2B KDM5B KDM6B KDR KHDRBS1 KIAA0753 KIAA0930 KIAA1671 KIF2A KIF2C KIF5A KIRREL1 KLF10 KLF13 KLF15 KLHDC7A KLHL18 KLHL26 KLK14 KMT2B KMT5C KNDC1 KPNA4 KREMEN1 KRT17 KRT8 LAMA1 LARP7 LAT LBX1 LDB1 LDB2 LEF1 LEFTY1 LEFTY2 LEMD2 LGMN LGR5 LHFPL6 LHX5 LHX9 LIMCH1 LIMD1 LIMK1 LITAF LMAN1 LMNA LMNB1 LOXL1 LOXL2 LPAR1 LPIN1 LRATD1 LRFN5 LRIG3 LRP4 LRPPRC LRRC1 LRRC3B LRRC8A LRRC9 LRRFIP1 LRTM2 LTA4H LTBP1 LY6E LYPD6B LYPLAL1 LYRM2 LYRM7 LYSMD4 LZTS2 MACROH2A2 MAF MAGED1 MAML3 MAP2K7 MAP3K14 MAP3K2 MAP7D1 MAPK12 MAPK4 MAPK8IP1 MAPK8IP3 MAPT MARCKS MAST2 MATCAP1 MATN2 MATN3 MAX MB21D2 MBD6 MCL1 MDK MDM2 MEAK7 MECOM MED16 MED22 MED30 MEF2A MEF2C MEGF10 MEIS1 MEIS2 MELTF MEPCE METTL13 METTL15 METTL16 METTL21A METTL24 METTL4 METTL8 MEX3A MEX3D MFAP3 MFHAS1 MFSD6 MICALL2 MID1IP1 MIDN MINAR1 MIS18A MLLT3 MMAA MMADHC MMP25 MND1 MOAP1 MPG MPND MPZL1 MRPL1 MRPL17 MRPL33 MRPL36 MRPL37 MRPL51 MRPS33 MRPS9 MRTFB MRTO4 MSX2 MTA2 MTAP MTDH MTFP1 MTRFR MTUS2 MUC1 MUC6 MUS81 MXI1 MYBPHL MYCN MYD88 MYH14 MYL12B MYNN MYO18A MYO1D MYO7A MYOM1 N4BP2L2 NAA38 NACC2 NCALD NCAN NCKAP5 NCOR2 NDEL1 NDUFS4 NDUFS5 NDUFS6 NDUFS7 NECAB2 NECTIN1 NECTIN2 NECTIN3 NEDD4 NEDD9 NEFM NEK6 NELL2 NES NETO1 NEURL1 NEUROG1 NFAM1 NFASC NFATC2 NFE2L3 NFIB NFIL3 NFIX NHLRC1 NIBAN2 NIPA1 NKX2-2 NKX2-3 NKX6-1 NLGN1 NME4 NMUR1 NOL4L NOTCH2 NOVA2 NPAS3 NPAS4 NPR1 NPR2 NPR3 NR1D2 NR2E1 NR2F2 NR4A2 NR4A3 NRARP NRCAM NRDC NRG1 NRG3 NRIP3 NRN1 NRSN1 NSFL1C NSUN3 NT5E NTRK2 NUAK1 NUCKS1 NUDT12 NUFIP2 NUP85 NUP98 NVL NXPH3 NYAP1 OAZ2 OCA2 ODF2 OGG1 OLFM2 OLFML2B OLFML3 OLIG2 OLIG3 ONECUT2 OR2W3 OS9 OSBPL3 OTOF OTUB2 OTULINL OTX2 P4HA2 PA2G4 PAICS PAN2 PANX1 PAQR8 PARVB PARVG PAWR PAX2 PAX3 PAX5 PAX6 PAX7 PAX8 PBK PBLD PCBD1 PCBP4 PCCB PCDH7 PCDH8 PCIF1 PCNX3 PDCD4 PDCD6IP PDCL3 PDE1B PDE9A PDGFRA PDIK1L PDK4 PDPN PEA15 PECR PEX11G PFKFB4 PFKP PFN2 PGBD5 PGPEP1 PHC1 PHETA1 PHF13 PHF23 PHGDH PHKB PHOX2B PI4K2A PID1 PIGN PIGZ PIK3R2 PIK3R3 PIK3R4 PIM1 PITPNB PITX2 PJA1 PKM PKN2 PKNOX2 PLCB1 PLEC PLEKHA6 PLEKHB2 PLEKHF2 PLEKHG5 PLEKHM1 PLGRKT PLPPR3 PLPPR5 PLSCR3 PLXDC1 PLXNB1 PNKD PNOC PNPLA6 PNRC1 PNRC2 POFUT2 POLD2 POLDIP3 POLI POLR2M POLR3K POP7 POR POU3F3 POU4F2 POU5F1 POU6F1 PPARA PPIL3 PPP1R10 PPP1R14B PPP1R16B PPP1R9A PPP1R9B PPP6R1 PRCC PRCP PRDX5 PREX2 PRICKLE1 PRIMA1 PRKAG2 PRKCB PRKCD PRKCH PRKG1 PRMT5 PROM1 PROX1 PRPF6 PRR5 PRR7 PRRC2A PRRX1 PRSS12 PRSS27 PRSS55 PRTN3 PSD2 PSMB10 PSMB3 PSMD3 PSMD5 PSTPIP2 PTGER3 PTGES3 PTHLH PTMA PTMS PTPN1 PTPN14 PTPN18 PTPRG PUF60 PUM1 PXDN PXN PXYLP1 PYM1 QRICH2 RAB1A RAB30 RAB31 RAB33B RAB34 RAB3C RAB3IL1 RABL2A RAI1 RAI14 RALA RALBP1 RANBP1 RANBP3 RAP2B RARG RASA2 RASD1 RASGRP1 RASGRP2 RASSF3 RASSF7 RASSF8 RB1 RBBP4 RBBP5 RBBP6 RBM15 RBM34 RBM38 RBM39 RBM4 RBM4B RBMS1 RBMS3 RBMXL1 RBPMS RCAN2 RCC2 RCOR1 REEP3 REEP4 REPIN1 RET RETREG1 RFFL RFX1 RFX3 RGMB RGS6 RGS7 RGS9 RHBDL3 RHOA RHOXF2 RIMS1 RING1 RIPK2 RMI1 RMP64 RNASE4 RNF144B RNF152 RNF5 RNFT1 ROBO1 ROR1 RPL13A RPL14 RPL30 RPL37A RPRM RPS19 RPS27A RPS6KA2 RPS6KB2 RPUSD4 RRAS2 RREB1 RRM1 RRS1 RSPO3 RTL5 RTN4 RTTN RUNX1T1 RUSC1 RYBP RYR2 S100A6 SACM1L SALL3 SAMD4A SAP30 SAPCD2 SART1 SATB1 SATB2 SCARB1 SCN5A SCNN1B SCRIB SCRN2 SCRT1 SCUBE2 SDE2 SDHAF1 SDHC SDK2 SEC11A SEC16A SEC22C SEC61G SELENOI SEMA3F SEMA5B SEMA6A SERBP1 SERPINB9 SERPINI1 SESN3 SETD3 SETD5 SEZ6 SF3B2 SFPQ SFR1 SFRP1 SFRP2 SFRP5 SFTPD SGCD SGCE SGK1 SH2D4A SH3BP1 SH3PXD2B SH3RF2 SHH SHISA4 SHISA6 SIAH1 SIK2 SIM1 SINHCAF SIRPA SIRT5 SIX4 SKA1 SKAP1 SKI SKIC8 SKIDA1 SLC14A1 SLC15A3 SLC16A14 SLC16A3 SLC19A2 SLC1A5 SLC1A7 SLC25A17 SLC25A26 SLC25A4 SLC26A11 SLC27A2 SLC28A3 SLC2A1 SLC30A5 SLC32A1 SLC35D1 SLC35D2 SLC35D4 SLC35F4 SLC37A3 SLC38A11 SLC38A2 SLC39A10 SLC39A11 SLC39A3 SLC3A2 SLC44A3 SLC48A1 SLC49A4 SLC4A4 SLC6A1 SLC7A10 SLC7A2 SLC7A3 SLC7A4 SLC7A5 SLC7A8 SLC9A8 SLCO2A1 SLCO3A1 SLCO4A1 SLIT1 SMAD3 SMAD4 SMARCA1 SMARCA2 SMARCAD1 SMARCAL1 SMG7 SMNDC1 SMUG1 SNAI1 SNCAIP SND1 SNRNP35 SNRNP70 SNX1 SNX30 SNX6 SOBP SORCS1 SOST SOX11 SOX12 SOX13 SOX2 SOX4 SOX5 SOX6 SOX8 SP5 SP8 SPAG9 SPATS2 SPATS2L SPRED1 SPRY4 SPTBN1 SQLE SRCIN1 SRF SRGAP2 SRM SRRM4 SRSF1 SRSF6 SRSF7 SSBP3 SSBP4 SSTR1 SSX2IP ST3GAL1 ST3GAL2 ST6GALNAC2 ST8SIA1 ST8SIA2 ST8SIA4 ST8SIA6 STAT6 STK11IP STMN1 STMN2 STMND1 STOML1 STOML2 STOML3 STX12 STXBP4 STXBP6 SUCLG1 SULT4A1 SUMF2 SUMO2 SUPT4H1 SUSD2 SVEP1 SVIL SYF2 SYNCRIP SYNRG SYT13 SYT2 SYT3 SYT7 SYTL3 TACC2 TACC3 TAF6L TAFA1 TAFA5 TAGLN2 TARBP2 TARS2 TBC1D16 TBKBP1 TBL1XR1 TBX1 TBX18 TBX3 TBX6 TCAP TCERG1L TCF15 TCF25 TCF3 TCF4 TCF7 TDRD3 TDRP TEKTIP1 TENT4A TERF1 TERF2IP TESC TFAP2B TFAP2C TGFB3 TGIF2 THAP1 THBS3 THRA THSD4 TIFA TIMM13 TIMM44 TIMM8B TIMP3 TIMP4 TJP1 TJP3 TLE3 TLR3 TM7SF2 TMED1 TMEFF2 TMEM100 TMEM106A TMEM120B TMEM121 TMEM121B TMEM125 TMEM126B TMEM128 TMEM132E TMEM135 TMEM161B TMEM179B TMEM218 TMEM229B TMPO TMTC2 TNC TNFRSF14 TNFSF10 TNIP2 TNNI1 TNNT3 TNRC6B TOE1 TOMM20 TOMM40 TOMM6 TOMM7 TOX3 TP53BP1 TPBG TPCN1 TPM1 TPPP3 TPRA1 TRA2A TRAF1 TRAF7 TRAFD1 TRAPPC2 TRAPPC6A TRAPPC9 TREX1 TRH TRIL TRMT1L TRMT5 TRMU TRPC4AP TRPM3 TRPM6 TSPAN3 TSPAN33 TSPYL4 TSSC4 TTC39B TTC7A TTI2 TTPAL TUBB TUBB2A TUBB2B TWIST2 TWSG1 TXLNG TXNDC12 TXNL1 TYW1 UACA UBC UBE2I UBE2N UBL3 UBR7 UBXN10 UBXN8 UCHL5 UCP1 UNC13A UNC50 UNC5A UNC5CL UNC5D UNKL UPF1 USO1 USP21 USP5 USP7 UTP18 VAMP4 VANGL2 VAV2 VAX1 VCPIP1 VEGFC VEPH1 VGF VGLL2 VILL VIPAS39 VPS33A VPS45 VTA1 VTCN1 VWF WAC WBP1 WDR1 WDR11 WDR4 WDR45B WEE1 WIF1 WLS WNT3 WNT5A WNT5B WNT7A WNT7B WWC1 WWC2 XKR4 XPO1 XPR1 XTBD1 YARS2 YBX3 YIF1A YIF1B YIPF2 YJU2B YPEL4 YWHAG YWHAZ ZBTB14 ZBTB16 ZBTB20 ZBTB37 ZBTB40 ZBTB41 ZBTB48 ZDHHC14 ZDHHC17 ZDHHC2 ZEB2 ZFAND2B ZFAND3 ZFP14 ZFP36L1 ZFP36L2 ZFPM1 ZFTA ZHX2 ZIC1 ZIC4 ZIC5 ZMAT3 ZMIZ2 ZMYND8 ZNF124 ZNF136 ZNF169 ZNF184 ZNF20 ZNF235 ZNF24 ZNF25 ZNF256 ZNF260 ZNF267 ZNF281 ZNF3 ZNF30 ZNF300 ZNF320 ZNF329 ZNF366 ZNF420 ZNF423 ZNF43 ZNF439 ZNF44 ZNF440 ZNF442 ZNF451 ZNF461 ZNF462 ZNF471 ZNF48 ZNF491 ZNF492 ZNF503 ZNF507 ZNF516 ZNF521 ZNF528 ZNF540 ZNF543 ZNF546 ZNF555 ZNF563 ZNF565 ZNF583 ZNF595 ZNF598 ZNF625 ZNF627 ZNF629 ZNF641 ZNF649 ZNF668 ZNF670 ZNF69 ZNF700 ZNF701 ZNF708 ZNF763 ZNF765 ZNF77 ZNF778 ZNF780A ZNF780B ZNF790 ZNF791 ZNF799 ZNF8 ZNF823 ZNF83 ZNF837 ZNFX1 ZNRD2 ZNRF1 ZRANB2 ZSCAN2 ZSCAN20 ZSCAN22 ZSCAN25 ZYG11B
